Gene lists read by software from the paper's tables and supplementary files (Rummagene). Names were converted to human gene symbols, whatever the organism studied; row order is not kept.

Genes (242): PRRC1, TRIM5, STAT2, PDK1, ADNP2, TNFRSF10A, SRBD1, JAK2, PGAM1, HSPA5, DNM2, MYRF, TMCC3, CEP97, B3GNT4, ATPAF2, FER1L6, OTX1, SLC25A37, GPHN, ASPHD2, BLOC1S6, MYO3B, MPHOSPH9, NEO1, CCDC68, MYO5C, DDB2, SLC18A1, ADGRG6, MYO1E, HLA-DMA, NIPA1, IL15, LGMN, ANKFY1, GOT1, NOL9, GALNT7, FAM167A, FOXJ1, ARK2N, TMED6, DEPDC1B, VPS4B, SENP8, BTN3A1, ATP5F1B, UBXN8, NARS1, CD274, POLR2A, ZNF683, IPPK, IL9R, APOBEC3D, MAP2K1, SLC71A1, POLR3G, LAP3, CCDC62, PHF23, REG1A, MTOR, CYP2C18, LIPG, KLHL2, MCUB, ATP5F1A, UBASH3B, DDX60L, CD200, TFAP2A, IFIT3, ZWINT, KIR2DL4, HSP90B1, GAPDH, CDHR4, EPOR, SLC30A7, DHFR, PDE4C, SFXN2, MESD, MTHFD2, SFXN1, NCOR1, TFF1, PKIB, MPI, FOXD4L1, IBTK, CYB5D1, ALG2, SEC61B, PIAS2, WARS1, HSD17B1, CXCL11, GDPGP1, ZBTB8A, NT5DC3, GALNT1, PCLAF, ALAS1, HSPA4L, SERPINA1, SQOR, FBXW10, CXCL16, BCL2, MLPH, TNFRSF11A, CHAC2, PLK2, STS, NXPH4, PRDM10, SMIM14, ASB14, NPM2, RNF138, WDR41, PLAC8, NUCB2, DOC2B, ZNF24, WWC1, JADE1, GSR, DUOX2, ENTPD4, BAK1, FBXW10B, TIMM21, IFNG, MT1G, GTF2A2, TRIB2, MRRF, SPIB, THRAP3, RELCH, VWA5B2, CLCN3, PLLP, CDC42EP1, TNFRSF10B, ATF5, MANF, CLPX, TPH1, LEO1, PNPLA3, ULBP3, VPS13C, RNF213, NR4A2, SAT1, PTGFRN, LARP1B, DOCK5, GPR20, UGT8, TBC1D12, RBFA, CDCP1, SPNS2, CD74, ISG20, BAG3, ANGPTL6, PARP14, RPRD1A, ROBO3, N4BP2, CD8A, RNF19B, GNLY, FABP2, SHMT2, HLA-DPA1, RNF145, APOL6, LIX1, SLC25A22, SH2D1B, DYNLT2B, MCU, TRIM15, SLC28A3, SIAE, DOCK7, RIMBP3, CPOX, CLSPN, LACTB, RIMS3, SOCS6, SGPP1, LETM1, RPL22L1, CDK2AP1, AMD1, CXCL1, PIGN, FFAR4, SERPINB8, PDIA3, TMPRSS3, RIBC2, MUC6, RXFP1, CCDC125, SEC24A, MORC4, TET2, KLHDC7B, FOXD4, SH3BP2, DUSP4, NCR1, BACE2, FRMD3, SLC25A48, POU2AF2, SMAD2, FECH, CABIN1, TNFRSF10D, GZMA, KRT5, SLC39A14, NOCT, HK2, SORD, HOXD1, TARP, SAMD9L, R3HCC1, FOXRED2
Column: 41598_2022_15692_MOESM7_ESM.xlsx-tn-Unnamed_0; 41598_2022_15692_MOESM7_ESM.xlsx-survival-Unnamed_0; 41598_2022_15692_MOESM7_ESM.xlsx-altered-Unnamed_0; 41598_2022_15692_MOESM3_ESM.xlsx-tn-Unnamed_0; 41598_2022_15692_MOESM3_ESM.xlsx-survival-Unnamed_0; and 1 more
Caption: subcategorized to amplification/insertion CNA suppressors (Supplementary Table 5) and deletion CNA suppressors (Supplementary Table **6**)  Supplementary Information 7

Genes (241): MCUB, ASPHD2, ADGRG6, NCR1, CD8A, RXFP1, TMED6, DNM2, UBASH3B, ROBO3, PRDM10, ENTPD4, GDPGP1, TNFRSF11A, TRIM15, SLC30A7, FECH, SERPINB8, CDHR4, CXCL1, IFIT3, IL15, KIR2DL4, AMD1, JAK2, SIAE, SERPINA1, HSPA5, TRIB2, RNF19B, TFF1, ZNF24, SGPP1, ZWINT, REG1A, SH3BP2, SMAD2, SAMD9L, SLC28A3, HSP90B1, IBTK, GTF2A2, TPH1, ATP5F1B, BACE2, IL9R, HSPA4L, NR4A2, PRRC1, MANF, POLR3G, GSR, PDE4C, FABP2, SLC18A1, SHMT2, RNF138, STS, HLA-DPA1, APOL6, BTN3A1, MAP2K1, KRT5, GNLY, ATP5F1A, LACTB, TBC1D12, CYP2C18, SAT1, PLLP, GALNT1, CD200, PKIB, RPRD1A, PARP14, WDR41, VPS13C, NCOR1, POLR2A, NIPA1, SPIB, FRMD3, GAPDH, RIBC2, CXCL11, BCL2, LEO1, PNPLA3, DEPDC1B, WARS1, LARP1B, UBXN8, SFXN1, FFAR4, SH2D1B, CDC42EP1, FOXRED2, RIMBP3, TIMM21, GPR20, SFXN2, SPNS2, LETM1, CXCL16, ARK2N, RPL22L1, DDB2, MCU, FOXJ1, SORD, HK2, FBXW10, IFNG, CD74, GALNT7, CABIN1, NPM2, SLC25A37, DOCK5, ULBP3, NOL9, JADE1, STAT2, FOXD4L1, THRAP3, ISG20, HSD17B1, DYNLT2B, LGMN, DHFR, MPI, SRBD1, OTX1, KLHDC7B, RIMS3, CD274, NUCB2, SQOR, PDK1, MTHFD2, DDX60L, MPHOSPH9, CDK2AP1, MYO5C, MRRF, RNF213, LIPG, CEP97, SLC25A48, N4BP2, VPS4B, SLC39A14, EPOR, UGT8, RBFA, ATF5, MTOR, MUC6, MORC4, ALG2, CDCP1, PLK2, POU2AF2, MT1G, PLAC8, PIGN, ZBTB8A, CCDC125, ANKFY1, PIAS2, TNFRSF10B, ASB14, SOCS6, HLA-DMA, RELCH, LAP3, VWA5B2, SEC24A, SMIM14, CLSPN, SLC71A1, TRIM5, FAM167A, PDIA3, CYB5D1, DOC2B, ANGPTL6, GPHN, B3GNT4, CHAC2, ATPAF2, TMPRSS3, MESD, NT5DC3, CCDC62, TNFRSF10D, RNF145, MYRF, NOCT, R3HCC1, PGAM1, SLC25A22, PCLAF, PHF23, CLPX, SEC61B, FBXW10B, TNFRSF10A, BAG3, BAK1, MYO3B, DOCK7, FER1L6, KLHL2, CPOX, DUSP4, ZNF683, LIX1, HOXD1, NEO1, CLCN3, FOXD4, WWC1, APOBEC3D, PTGFRN, MYO1E, GOT1, ADNP2, GZMA, BLOC1S6, NARS1, SENP8, TFAP2A, MLPH, ALAS1, CCDC68, TET2, DUOX2, NXPH4, TMCC3, IPPK
Column: 41598_2022_15692_MOESM7_ESM.xlsx-survival-Unnamed_14; 41598_2022_15692_MOESM7_ESM.xlsx-survival-Unnamed_15; 41598_2022_15692_MOESM3_ESM.xlsx-survival-Unnamed_13; 41598_2022_15692_MOESM3_ESM.xlsx-survival-Unnamed_14
Caption: subcategorized to amplification/insertion CNA suppressors (Supplementary Table 5) and deletion CNA suppressors (Supplementary Table **6**)  Supplementary Information 7

Genes (239): CLCN3, SH3BP2, UBASH3B, GTF2A2, PHF23, RIBC2, SFXN1, LGMN, CLSPN, SPIB, VPS4B, POU2AF2, TPH1, CD8A, TNFRSF10D, GOT1, PIAS2, TRIM5, RNF138, ASPHD2, SERPINA1, POLR3G, SENP8, SAMD9L, SMIM14, MORC4, PARP14, IBTK, VPS13C, GAPDH, MYO3B, GALNT7, FRMD3, PLLP, PDK1, NCR1, RPL22L1, NT5DC3, TBC1D12, RNF213, AMD1, TET2, PNPLA3, FOXD4L1, THRAP3, MUC6, TFF1, TMED6, PRDM10, NOL9, SEC24A, SIAE, LIX1, HSD17B1, CCDC62, DYNLT2B, ENTPD4, IFNG, APOBEC3D, RIMS3, DOC2B, JAK2, GALNT1, SAT1, KRT5, FBXW10B, NARS1, SLC18A1, TIMM21, MLPH, HLA-DPA1, DUSP4, CD274, TNFRSF10B, ATPAF2, SLC25A22, ANGPTL6, POLR2A, WWC1, ASB14, MCU, LETM1, SORD, CXCL11, LAP3, FOXRED2, PTGFRN, DOCK5, CDK2AP1, DOCK7, CYP2C18, NPM2, HSPA5, TMPRSS3, TRIB2, SRBD1, APOL6, CD74, PDE4C, MYO5C, SFXN2, HOXD1, MYO1E, SEC61B, FOXD4, DDB2, CDHR4, R3HCC1, FECH, CLPX, DDX60L, HLA-DMA, PDIA3, SPNS2, CABIN1, HSP90B1, SGPP1, CDCP1, CEP97, WARS1, HSPA4L, N4BP2, PIGN, GZMA, NEO1, MPI, ALG2, NIPA1, SLC25A48, BACE2, ADNP2, SOCS6, LEO1, LARP1B, BLOC1S6, PCLAF, MTOR, TNFRSF10A, SLC28A3, PGAM1, PKIB, ARK2N, LIPG, CDC42EP1, CXCL16, FER1L6, JADE1, SLC25A37, CCDC68, ROBO3, FFAR4, ADGRG6, ULBP3, RPRD1A, STS, GSR, HK2, GNLY, CYB5D1, SHMT2, GPHN, PLAC8, UGT8, RXFP1, TFAP2A, CPOX, CXCL1, KIR2DL4, NXPH4, IFIT3, GDPGP1, SLC71A1, NUCB2, BCL2, STAT2, SLC30A7, REG1A, ATF5, SERPINB8, KLHL2, RBFA, TMCC3, FOXJ1, ATP5F1A, ZNF24, CCDC125, DNM2, RNF145, FBXW10, TRIM15, SMAD2, PRRC1, SH2D1B, ALAS1, VWA5B2, ZBTB8A, PLK2, MCUB, BAK1, DUOX2, MESD, MPHOSPH9, OTX1, MT1G, FABP2, ZNF683, GPR20, BTN3A1, FAM167A, B3GNT4, RELCH, IL9R, CHAC2, NCOR1, SQOR, CD200, LACTB, MAP2K1, IL15, MTHFD2, DEPDC1B, NOCT, BAG3, RNF19B, DHFR, RIMBP3, ISG20, EPOR, UBXN8, ATP5F1B, KLHDC7B, MYRF, ANKFY1, TNFRSF11A, MANF, IPPK, SLC39A14, WDR41, MRRF
Column: 41598_2022_15692_MOESM7_ESM.xlsx-altered-Unnamed_13; 41598_2022_15692_MOESM3_ESM.xlsx-altered-Unnamed_13
Caption: subcategorized to amplification/insertion CNA suppressors (Supplementary Table 5) and deletion CNA suppressors (Supplementary Table **6**)  Supplementary Information 7

Genes (23): ZNF683, CAPS, KLHDC7B, MT1G, VMA22, FOXD4, VWA5B2, B3GNT4, FOXD4L1, ROBO3, TIGD6, TMED6, EPOR, F8A1, ATP6AP1, WARS1, DDB2, PKIB, CLCN3, TMEM184A, APOBEC3D, LZTS3, SPANXC
Column: 41598_2022_Article_15692.nxml--Unnamed_0; 41598_2022_Article_15692.nxml--Gene
Caption: were associated both with CNA and survival rate (i.e., “survival-critical”) yielded 11 genes from **2**  List of 18 (27) survival critical genesSurvival-criticalCNA facilitatorsCAPSCCDC115ATP6AP1NBEAP1SPANXCTIGD6C7ORF13TMEM184AF8A1LZTS3OLMALINCCNA suppressorsWARSFOXD4L1VWA5B2DDB2EPORROBO3PKIBTMED6APOBEC3DB3GNT4CLCN3FOXD4ZNF683EP400P1KLHDC7BMT1G

Genes (23): ATP5F1A, POU2AF2, FBXW10B, FECH, MLPH, BAK1, GAPDH, ENTPD4, ULBP3, ATF5, FABP2, SLC28A3, WARS1, HSD17B1, LGMN, MANF, VPS4B, PCLAF, POLR3G, DDX60L, CCDC62, SEC61B, CD200
Column: 41598_2022_15692_MOESM6_ESM.xlsx-tn-Unnamed_0; 41598_2022_15692_MOESM6_ESM.xlsx-survival-Unnamed_0; 41598_2022_15692_MOESM6_ESM.xlsx-survival-Unnamed_13; 41598_2022_15692_MOESM6_ESM.xlsx-survival-Unnamed_14; 41598_2022_15692_MOESM6_ESM.xlsx-altered-Unnamed_0; and 1 more
Caption: genes in Supplementary Table 1 did not show significant enrichment in a pathway. The 2**5**  Supplementary Information 6

Genes (26): SHROOM4, USP36, ABCC4, FADS6, TESK2, SPATA2, PRPF6, AMBRA1, ASTE1, TIGD6, GLYR1, KLF7, PPP1R3D, PTPRA, TM9SF4, NOL4L, SMG5, RPS6KA6, DDX27, CTNNBL1, MEST, SRCIN1, CAB39L, DNASE1, FITM2, SH3PXD2B
Column: 41598_2022_15692_MOESM4_ESM.xlsx-tn-Unnamed_0; 41598_2022_15692_MOESM4_ESM.xlsx-survival-Unnamed_0; 41598_2022_15692_MOESM4_ESM.xlsx-survival-Unnamed_13; 41598_2022_15692_MOESM4_ESM.xlsx-survival-Unnamed_14; 41598_2022_15692_MOESM4_ESM.xlsx-altered-Unnamed_0
Caption: we identified 28 genes associated with amplification/insertion CNA increases (Amp/ins CNA facilitators; Supplementary Table **3**)  Supplementary Information 4

Genes (25): ABCC4, TM9SF4, RPS6KA6, SRCIN1, MEST, DNASE1, TIGD6, ASTE1, SH3PXD2B, GLYR1, AMBRA1, CTNNBL1, SPATA2, PRPF6, PPP1R3D, KLF7, SMG5, CAB39L, DDX27, FADS6, USP36, FITM2, SHROOM4, NOL4L, TESK2
Column: 41598_2022_15692_MOESM4_ESM.xlsx-altered-Unnamed_13
Caption: we identified 28 genes associated with amplification/insertion CNA increases (Amp/ins CNA facilitators; Supplementary Table **3**)  Supplementary Information 4

Genes (221): ZNF862, ZNF277, DUSP28, TCFL5, GGT7, RRAGA, VPS41, UCKL1, PPP1R3D, PBX1, ACVR1B, ZNF785, VMA22, SLC25A26, RBBP8NL, ATP5F1E, TLDC2, ASXL1, DIDO1, GLYR1, TRPC4AP, PITPNA, MVB12A, ATP6AP1, TAF4, KIF3B, INTS15, TUFT1, ISM1, POLR2J, SPATA2, PCIF1, CDR2, SLC25A42, CTNNBL1, ACTL10, IL17D, YAE1, IMMP2L, HM13, NXT1, HOXA2, C20orf204, ANXA9, SLC35H1, PRLR, ATRN, CAB39L, SQLE, MAVS, F8A1, CAPN10, TDRKH, TIMM17B, RPL37, PRPF6, ZNF623, SMAP1, STAU1, ZNF696, TPPP3, SMIM29, ZC3H12B, NUP42, NFS1, PDX1, SCNM1, DHX35, LIN7B, CABLES2, TAF10, DHRS12, KLHDC9, GMPR2, PTPRA, RBM23, PEX16, KAZN, RALY, ZNF251, AAR2, ZMYND8, GET4, H2AC8, DDX27, PDRG1, NSMCE2, MTMR11, FOXP4, MCF2L, ABCB1, PRR15, UFSP1, LRP11, OSER1, ERGIC3, DNASE1, COLEC11, TH, RRBP1, ACOT8, NEU1, NSFL1C, SPANXC, GID8, PRELID3B, MED30, CDK10, RAB5IF, RBM42, ZNF707, OPCML, SLC2A4RG, BCL2L1, PIGT, TBC1D25, SPIN2B, DNMT3A, IL34, GRB7, SYS1, CDK5RAP1, TMEM248, HAUS5, FAM3A, SHROOM4, GTF2IRD1, LAGE3, TMEM184A, FGF13, ZSWIM1, TP53I13, EOLA1, FITM2, KCTD7, PPDPF, CAPS, CMC4, ACOT2, CPNE6, KAT8, CCDC22, PIGM, ASPSCR1, PIGU, FDX2, PSMA7, SMYD5, POFUT1, CPAP, PKLR, PLA2R1, OPN3, ADRM1, NOL4L, RNF114, TMEM170B, LZTS3, CLDN4, MMP24, CHLSN, ZNF570, LPIN3, PGAP3, DLGAP4, CDK19, ZP3, SLC9A8, TPD52L2, JARID2, H2AJ, ARHGAP33, AIP, WDR27, EEF1AKMT1, CCDC92, ERICH5, COA5, ZSWIM3, IFRD1, FUNDC2, OTULIN, PPP1R35, ABCC4, COX19, MAMSTR, SLC6A6, WDTC1, RHEB, SPIRE2, AKAP8L, RPL30, LFNG, EFNA1, SRCIN1, MEST, NELFCD, ANKEF1, ABCC10, ATP9A, AMACR, CHMP4B, FKBP9, PRPF40B, TIGD6, ASPHD1, DYNLRB1, WDR35, ACTR5, SLC29A3, VOPP1, SULT2B1, C1GALT1C1L, PLAGL2, MYL11, RTF2, PDK4, MOSPD3, LY75, BORCS8-MEF2B, FASTKD4
Column: 41598_2022_15692_MOESM2_ESM.xlsx-tn-Unnamed_0; 41598_2022_15692_MOESM2_ESM.xlsx-survival-Unnamed_0; 41598_2022_15692_MOESM2_ESM.xlsx-survival-Unnamed_13; 41598_2022_15692_MOESM2_ESM.xlsx-survival-Unnamed_14; 41598_2022_15692_MOESM2_ESM.xlsx-altered-Unnamed_0
Caption: We applied GE-CNA to 592 CRCs in the TCGA database (Fig. **1**)  Supplementary Information 2

Genes (219): FGF13, PDK4, EEF1AKMT1, KLHDC9, CDK5RAP1, TAF10, POFUT1, PITPNA, COLEC11, SULT2B1, UCKL1, CHLSN, CAPN10, NSMCE2, FDX2, SLC25A26, YAE1, DUSP28, STAU1, NSFL1C, CCDC92, PIGM, ACTL10, MED30, ZNF570, DLGAP4, GLYR1, DIDO1, CDK19, JARID2, HM13, H2AJ, NUP42, RPL30, PCIF1, ISM1, PRLR, NELFCD, PRPF40B, TPD52L2, ZNF277, TLDC2, WDR35, DHX35, RAB5IF, ABCB1, ASPSCR1, LZTS3, FAM3A, CAPS, PIGT, SLC35H1, SMIM29, SPIRE2, DHRS12, POLR2J, ZNF862, FKBP9, RBM23, SLC2A4RG, LPIN3, ERICH5, IFRD1, SLC9A8, MAMSTR, SLC6A6, FUNDC2, ATP6AP1, MMP24, NOL4L, GGT7, NXT1, PRPF6, IL34, RALY, ATP9A, KAT8, PDRG1, MOSPD3, RRAGA, CLDN4, MEST, CHMP4B, WDTC1, BCL2L1, SLC25A42, ABCC4, IMMP2L, ZC3H12B, UFSP1, OPCML, HOXA2, LIN7B, NFS1, DNASE1, ARHGAP33, MCF2L, ATRN, PPDPF, ZNF696, SMYD5, DYNLRB1, H2AC8, SHROOM4, TCFL5, PPP1R3D, MTMR11, EOLA1, TIMM17B, RRBP1, PRR15, PPP1R35, PLAGL2, ZNF251, GET4, PKLR, FASTKD4, TRPC4AP, GMPR2, SMAP1, RPL37, PDX1, SLC29A3, VMA22, SPIN2B, KCTD7, SQLE, ACVR1B, LAGE3, COX19, CMC4, LRP11, ZNF785, VPS41, DDX27, TBC1D25, CDR2, CAB39L, KIF3B, OTULIN, SPATA2, ACOT2, OSER1, PRELID3B, CABLES2, ADRM1, AAR2, ZSWIM1, SCNM1, COA5, EFNA1, F8A1, VOPP1, ASPHD1, WDR27, ZMYND8, GID8, BORCS8-MEF2B, CCDC22, C20orf204, FOXP4, DNMT3A, PGAP3, CPNE6, TMEM170B, ZNF623, TAF4, KAZN, TP53I13, LY75, PSMA7, TMEM248, ATP5F1E, CTNNBL1, GTF2IRD1, TPPP3, CPAP, ZP3, LFNG, FITM2, ABCC10, IL17D, ZNF707, ANXA9, C1GALT1C1L, SRCIN1, CDK10, TMEM184A, RBM42, AMACR, TIGD6, AKAP8L, ZSWIM3, RNF114, SPANXC, ERGIC3, TDRKH, PIGU, ACTR5, PBX1, GRB7, NEU1, TUFT1, MYL11, RBBP8NL, ASXL1, PEX16, HAUS5, OPN3, RHEB, ANKEF1, ACOT8, TH, MVB12A, MAVS, RTF2, AIP, INTS15, SYS1
Column: 41598_2022_15692_MOESM2_ESM.xlsx-altered-Unnamed_13
Caption: We applied GE-CNA to 592 CRCs in the TCGA database (Fig. **1**)  Supplementary Information 2

Genes (14): KAT8, TBC1D25, COA5, COX19, TIMM17B, SEC61A2, WDTC1, SMIM29, PCIF1, CAPS, SMYD5, IFT88, PPDPF, ZMYND8
Column: 41598_2022_15692_MOESM5_ESM.xlsx-tn-Unnamed_0; 41598_2022_15692_MOESM5_ESM.xlsx-survival-Unnamed_0; 41598_2022_15692_MOESM5_ESM.xlsx-survival-Unnamed_13; 41598_2022_15692_MOESM5_ESM.xlsx-survival-Unnamed_14; 41598_2022_15692_MOESM5_ESM.xlsx-altered-Unnamed_0; and 1 more
Caption: 3, and 20 genes associated with deletion CNA increases (Deletion CNA facilitators; Supplementary Table **4**)  Supplementary Information 5

Paper: PMC9273645
